Paper: PMC12025482
Source: Rummagene, which extracts columns of genes from supplementary tables. Genes are given as human symbols even where the study used another organism, and not in the table's order.

Column: cancers-17-01282.nxml-Table_3-EpigeneticRegulator
Genes (10): AGO1, BAZ1A, CHD4, CITED2, H1-1, H4C3, KDM1A, PHF6, SMARCAL1, SRSF6
